Paper: PMC8391535
Gene lists read by software from the paper's tables and supplementary files (Rummagene). Names were converted to human gene symbols, whatever the organism studied; row order is not kept.

Column: genes-12-01269.nxml--Disease_Causing_Gene
Genes (16): SNRNP200, CTNNA1, GUCA1A, RPE65, OFD1, ABCA4, RIMS1, RP1, MAK, MYO7A, PDE6A, PCARE, NR2E3, RP1L1, PROM1, USH2A
